Paper: PMC10979319
Gene lists read by software from the paper's tables and supplementary files (Rummagene). Names were converted to human gene symbols, whatever the organism studied; row order is not kept.

Column: jamanetwopen-e244170-s001.pdf-0-RMS_predisposition_genes_n_24
Genes (24): BRAF, TP53, MSH2, NRAS, HRAS, PMS2, MSH6, CBL, SOS1, CDKN1C, PTPN11, RIT1, MAP2K1, NF1, CHEK2, CREBBP, SHOC2, RAF1, MAP2K2, PTCH1, MLH1, DICER1, SUFU, KRAS

Column: jamanetwopen-e244170-s001.pdf-0-Additional_cancer_predisposition_genes_n_39
Genes (39): RB1, SDHC, TSC1, GATA2, CDH1, SDHB, CDK4, PRKAR1A, SMAD4, RET, SMARCB1, BAP1, TMEM127, VHL, PHOX2B, MEN1, MAX, APC, RUNX1, ALK, WT1, PAX5, PALB2, BRCA1, BRCA2, SDHA, CEBPA, PTEN, FH, EPCAM, NF2, TSC2, SMARCA4, SDHAF2, CDC73, SDHD, STK11, BMPR1A, CDKN2A
